Gene lists read by software from the paper's tables and supplementary files (Rummagene). Names were converted to human gene symbols, whatever the organism studied; row order is not kept.

Genes (362): ABL1, ACLY, ACSL1, ACSS2, ACTB, ACVRL1, ADAR, AKT1, AKT1S1, AKT2, AMBRA1, ANXA1, ANXA7, AR, ARAF, ARHGAP45, ARID1A, ASNS, ATG3, ATG4B, ATG5, ATG7, ATM, ATP5F1A, ATR, ATRX, AURKA, AURKB, AXL, BABAM1, BAD, BAK1, BAP1, BAX, BBC3, BCL2, BCL2A1, BCL2L1, BCL2L11, BECN1, BID, BIRC3, BRAF, BRCA1, BRD4, CA9, CANX, CASP3, CASP7, CASP8, CAV1, CCNB1, CCND1, CCND3, CCNE1, CD274, CD276, CD38, CD4, CD44, CD68, CD86, CDC25C, CDC6, CDH1, CDH2, CDH3, CDK1, CDKN1A, CDKN1B, CDKN2A, CDT1, CHEK1, CHEK2, CIITA, CLDN7, COG3, COL6A1, COPS5, COX4I1, CREB1, CSK, CTNNB1, DAPK1, DAPK2, DDB1, DDR1, DIABLO, DLAT, DNM1L, DNMT1, DPP4, DUSP4, DUSP6, DVL3, E2F1, EEF2, EEF2K, EGFR, EIF2AK3, EIF4E, EIF4EBP1, EIF4G1, ELK1, ENO1, ENO2, ENY2, EPHA2, EPPK1, ERBB2, ERBB3, ERCC1, ERCC4, ERCC5, ERRFI1, ESR1, ESRRA, ETS1, FASN, FGF2, FN1, FOXM1, FOXO3, FRS2, G6PD, GAB2, GAPDH, GATA3, GATA6, GCLC, GCLM, GJA1, GLI1, GLI3, GLS, GLUD1, GRB7, GSK3B, GYS1, GZMB, H2AX, H2BC3, H3C1, HES1, HIF1A, HK1, HK2, HLA-DQA1, HLA-DRA, HSBP1, HSPA1A, HSPA5, HSPA9, HSPD1, HUWE1, IDO1, IGF1R, IGFBP2, IGFBP3, IL6, INPP4B, INSR, IRF1, IRS1, IRS2, ITGA2, ITGB1, JAG1, JAK2, JUN, KAT2A, KDR, KIT, L1CAM, LAD1, LCK, LDHA, LIG4, LRP6, LYN, MAP2K1, MAP2K2, MAPK14, MAPK7, MAPK8, MAPT, MCL1, MDM2, MET, MFN1, MFN2, MIF, MITF, MKNK1, MLANA, MLH1, MLKL, MMP14, MMP2, MR1, MRAP, MS4A1, MSH2, MSH6, MSI2, MT-CO1, MTOR, MTSS1, MUC1, MYC, MYH11, MYH9, NAPSA, NDRG1, NDUFB4, NF2, NFE2L2, NKX2-1, NOTCH1, NOTCH3, NQO1, NR2F2, NRAS, NRG1, PAICS, PAK1, PAK4, PARG, PARK7, PARP1, PAX8, PCNA, PDCD1, PDCD4, PDGFRB, PDHA1, PDK1, PDPK1, PEA15, PECAM1, PGR, PHGDH, PHLPP1, PIK3CA, PIK3CB, PIK3R1, PKM, PKMYT1, PLCG2, PLK1, PMEL, PMS2, POLG, POU5F1, PPIF, PRC1, PREX1, PRKAA2, PRKAR1A, PRKCA, PRKCD, PTCH1, PTEN, PTGS2, PTK2, PTK2B, PTPN11, PTPN12, PTPRC, PXN, PYGB, PYGM, RAB25, RAD23A, RAD50, RAD51, RAF1, RB1, RBBP8, RBM15, RELA, RHEB, RICTOR, RIPK1, RIPK3, RPA2, RPS6, RPS6KA1, RPS6KB1, RPTOR, RRM1, RRM2, S100A4, SCD, SDHA, SDHB, SERPINE1, SETD2, SFRP1, SGK1, SGK3, SHC1, SLC16A3, SLC1A5, SLFN11, SMAD1, SMAD3, SMAD4, SNAI1, SOD1, SOD2, SOX2, SRC, SRSF1, STAT3, STAT5A, STING1, STMN1, SYK, TFAM, TFRC, TGM2, TIGAR, TNFRSF12A, TNFRSF4, TP53, TP53BP1, TRAP1, TRIM25, TRIM28, TRIP13, TSC1, TSC2, TUFM, TWIST1, TYRO3, UBAC1, UBQLN4, ULK1, UQCRC2, UVRAG, VASP, VAV1, VCL, VDAC1, VHL, VTCN1, WEE1, WIPI1, WIPI2, WWTR1, XBP1, XIAP, XPA, XRCC1, YAP1, YBX1, YWHAB, YWHAE, YWHAZ, ZAP70, ZEB1
Column: aging-12-102776-s001..xlsx-Sheet1-Unnamed_2
Caption: phosphorylation [34]. To this end, we performed RPPA using a selection of 446 antibodies (**Supplementary Table 1**)

Paper: PMC7041729
